Paper: PMC10802395 (part 3 of 4)
Source: Rummagene, which extracts columns of genes from supplementary tables. Genes are given as human symbols even where the study used another organism, and not in the table's order.

Column: media-3.xlsx-Ph_corrected-Human_Gene_sysmbol; media-3.xlsx-Ph_age_changes-Human_Gene_sysmbol
Genes (880): NBEA, TMX3, DLGAP2, DCX, NEU3, XRN2, MAP7D1, CHRM2, SF3B1, VAPB, PPFIA2, DST, CD44, ADD3, DCLK2, SYN2, CADPS, ZNF800, CLASP1, KCNB1, VAMP1, CDK5R1, VPS13C, EFHD1, MAPT, SHISA7, PLCL2, PDE4B, HCN2, ANKRD63, ENO2, PLEKHG1, ANK2, SYNE1, DCP1B, KCNA2, EIF4B, SNAP25, ZNF318, SUCLA2, CARMIL1, MAPRE3, STXBP4, CC2D1A, PHYHIPL, PRRT4, SEC22B, CDS2, PLEKHA7, YLPM1, ADGRL3, MAP3K4, SNX2, AHSG, CEP170, ZFHX3, TACC2, CHD4, AGAP3, KCTD12, SLC24A2, ADGRB1, MCF2L2, TOMM70, GPSM1, CHKB, TJP2, RFTN1, ZNF362, KIF5C, EVL, KIAA1191, SEC16A, TTC14, KCNQ3, PRRC2B, LRRC4, CCDC6, HNRNPH3, HECW2, MYH10, KIAA1549L, ATCAY, SEPTIN6, ABI1, SYT9, ZHX3, STXBP5, JPH1, CCDC177, ABI2, RCC2, NCKIPSD, CAPN15, OSBPL11, FSD1, AK5, SLC25A6, ETFA, DPYSL2, PGRMC1, PCDH7, APOA1, RBM6, PITPNM2, RAPH1, SLK, CKB, RRAS2, CXADR, ADAM22, EIF4ENIF1, WDR47, SUGT1, ARHGEF6, TALDO1, CAMSAP3, CAMK2B, TMEM175, ANK3, BUD13, FAM193A, PLXNA4, SLMAP, GAD1, TPRA1, MARK2, CRACDL, KCNB2, CTNND2, SNCB, BLTP1, RASGRF2, OCM, SH3GL2, HNRNPK, NLGN2, GPM6A, ARHGAP35, XPR1, NDUFA2, CROCC2, NPR2, LMO7, ADD1, KIAA0513, PGBD5, RBM15, BRD8, GPRIN3, SLC24A4, CD2BP2, MYT1L, PSMA5, NEK4, MFF, BAG3, PDCD5, PSMG1, DDX3X, RABL6, PCDH17, MAP4, GDAP1, STMN2, HK1, CTTN, LUC7L, ELFN2, FAM53C, PPP1R9B, RBM15B, KCND3, CTNND1, EPS15, JMY, GTF2F1, DNAJC6, ARHGAP44, USP10, TBCEL, PLPPR3, MORC2, LYSMD2, KNG1, STX1B, PLCH1, SLC7A14, ISCU, HCFC1, SLC12A7, PCDH1, ZRANB2, RGS9BP, SPIRE1, DOCK3, FARP1, PPP1R14C, ELAVL4, SASH1, PUM2, BRAF, USP8, CTR9, ARHGAP20, DMTN, CNTNAP1, AFAP1L2, PPP2R5E, PLXNA3, LMNB2, MAP2K2, DOP1B, MYO9A, ELOVL4, COBLL1, VSNL1, MYOM2, HCN1, INPP4A, UNC13C, CAVIN1, ATP2B2, WIPF3, ZFYVE27, XKR5, SRSF9, CRMP1, ARHGAP32, STAU2, INPP5J, SFPQ, RPL23A, SLC1A2, FIP1L1, SPAG9, KIFAP3, FOXK2, SEPTIN7, NRIP2, CRHR1, CDK12, PPP1R9A, CRACD, PTPN12, CPT1B, DBNL, ANKIB1, APBA1, CLINT1, SRPK1, SIK3, CACNA1A, PSMD11, RGS7, PCIF1, MOGS, PCLO, PALM2AKAP2, PIP5K1A, DMXL1, DPYSL4, MAST1, KHDRBS1, BCAS1, IGF2R, HSP90AB1, TFIP11, HYCC2, MAP1B, NUCLEOLIN, ILDR2, PHACTR3, ARFGAP1, AKAP7, SETD1B, DOCK10, GOLGA4, PACS2, PPM1H, DIP2C, ATXN2, STXBP1, UBA1, GPR180, SLC44A2, PFKP, SV2A, MTMR9, FABP7, EOMES, MYL6, ANKRD34C, MAP3K9, ZNF638, MCRS1, SYTL5, SCAF4, SYT6, MAP1S, SYT1, CCDC88A, THRAP3, BCLAF3, SLC4A7, SETD3, CAPZA2, CNP, HBS1L, NEDD4L, SRSF11, SPTAN1, FCHO2, SPEG, KIAA0232, DAB2IP, ANKRD10, LSG1, YJEFN3, PEA15, PRICKLE2, CIT, KMT2D, PRKAB1, ZFHX4, VAT1, RAI1, CHAT, PRKAR1A, CAMKK1, EIF4H, SGSM1, LUC7L3, APC, PPP1CC, SCG2, SCRIB, DHRS11, ABLIM2, PDCD4, MAGI2, TTBK2, ASAP1, TCP11L1, MAPK1, TTC7B, MBP, KANK4, TOM1L2, HSPA4, GRID1, SLC17A6, AHNAK2, RAD21, VGF, DBN1, ITSN1, HADHA, ADD2, TRAK1, RIMBP2, REPS2, PEX5L, H1-1, ARFGAP2, CCDC9, VDAC1, ARPC1A, MAP4K4, ZC3H18, MAPRE2, GRIA2, MPHOSPH8, CIRBP, RGS3, SLC16A7, PIP4P2, OXR1, ABCF3, PDZD8, PPFIA4, CSNK1G2, BRD3, ARFIP2, SLC8A3, SCN7A, PEAK1, FAM117B, PRR36, FRMD4A, GPR158, KIAA1549, CACNA1B, ADCY6, IRAG2, MTCL1, MYO18A, MAST4, BIVM-ERCC5, CSTF3, TTN, SRRT, MRTFB, DLGAP3, IGSF9B, JPT1, CD82, ALS2, LBH, NCAM1, NCAPH, OGA, ACAT2, SETBP1, PLPP3, RELCH, REPS1, TRA2B, RICTOR, NUP155, CNKSR2, HNRNPM, DIXDC1, AMPD2, SH3BP5, PHKA2, ZC3H13, PTGES3, ACLY, CAMK2D, STARD13, ARVCF, TNIK, EIF3J, MAP1A, PABPC1, PAPOLG, PAK3, STK39, ATP2B1, FAM131A, CACNG2, SNX1, SH3KBP1, CAMKK2, KDM3B, EIF4G1, RGS7BP, G6PD, ADRA2A, EHBP1, HMGB1, BCKDHA, CCSAP, GRID2, SDHA, SYNGR3, CLTC, WDR44, CPNE4, MYCBP2, FRY, CAMKV, CCDC136, SYT2, FGD4, FAM13B, SLC12A4, NR3C1, SYNRG, AP3B2, PDS5B, MAP6, MARK3, ESCO1, LINGO1, ATP5F1B, CAMSAP1, MYH9, ATP5IF1, DPYSL5, GRIN2A, PURG, ZEB2, DGKK, SLC6A17, BCAR1, TRIO, CNNM3, SHANK2, GAPVD1, WIZ, PKP4, FMN2, SUCLG1, PTPRN2, KCNJ15, MTDH, EPB41L1, KIAA1143, NRBP1, PSD2, CDV3, PRKCQ, SEC31B, UBR4, DLG1, PRDM2, SRSF3, RTN4, SON, TRIM36, PSD, WDR11, ROBO2, HUWE1, DOCK7, GPM6B, MACROH2A1, MAP6D1, GNB5, CYFIP2, EAF1, CKMT1B, UBA2, RBM14-RBM4, JPH3, DLGAP1, NSFL1C, GFAP, SGIP1, SLC6A11, CTNNB1, PREX1, PI4KB, C2CD2L, PRKAR2A, PI4KA, LRFN2, PCYT1A, EPB41L3, SPEN, NUP98, DDA1, PPP1R1A, HTT, FRMD4B, DLG2, TTC28, HEATR5B, SH3PXD2A, STAC, KCNC2, CCNYL1, ELF2, ATP6V0A2, TTBK1, FGD1, BAZ2B, EPB41L2, VPS13D, GPI, NES, EIF3A, AP2A2, LARP4B, ANK1, CAV1, AKAP12, SRRM3, MPP2, MDH1, FEZ1, ASTL, LMTK1, RPLP0, NDUFS1, LGALSL, ZC2HC1A, PKM, JUP, TANC2, RALBP1, TOPORS, DNAJC5G, OSBPL8, ARFGEF1, CAMK2A, CCDC92, MARCKSL1, PRKCD, HDAC5, SRGAP3, MARCKS, STK24, ATP2B3, CAMSAP2, SIPA1L2, NPM1, ZBTB18, SLC12A5, MAP7D2, LRSAM1, RIMS1, TTC31, SPTBN4, ATRX, GYS2, VIM, MRPL24, EIF2S2, ARHGEF7, MSH4, CSPG5, PNN, RELL2, TJP1, SOX5, TAOK1, FNBP4, RIMS2, DOCK4, GPSM2, RBBP6, RSF1, OTOF, ERC2, BCR, NUCKS1, L1CAM, WDFY3, INF2, ABLIM1, JAG1, DIDO1, SLC6A15, PSPC1, AMPH, PLEC, SRGAP2, GARNL3, ILF3, LRFN5, USP24, PLEKHA5, SLC39A10, CHCHD3, TMX1, SPHKAP, SNAP91, PCF11, CHGB, INSYN2A, NDRG4, CEP170B, NCOA5, LIMCH1, CANX, ADGRB3, ATP1A1, JAKMIP2, EPB41, TH, JUN, APPL1, CHORDC1, MAPK8IP3, TNS1, CAP1, TOP2B, PURA, KLC4, VCL, DHX8, NLGN3, GATAD2B, SRSF4, GRID2IP, DEK, MTUS2, ARHGAP21, PPP1R3D, ZMYM3, NEXN, RAB11FIP5, LARP7, SLC4A10, USP5, PPIP5K1, BNIP3L, GPHN, VIRMA, TPD52L3, SRCIN1, RALGAPA1, ATXN1, PURB, TBKBP1, KRT32, ELFN1, STAC2, SNW1, INA, PRKAB2, CACNA1H, GPALPP1, SECISBP2, PAK5, SORBS2, NAV1, GJA1, GNAO1, GABRA6, HEPACAM, KCNQ2, MADD, ZDHHC5, ANKRD34A, DVL1, MTSS2, GABBR2, ARFGEF2, RTN1, TBC1D9, GRM5, TRARG1, HSPA12A, NECTIN1, EPN1, PDLIM2, EDC4, ARHGAP23, RALGAPB, IQSEC3, PHF11, EXOC8, PHKB, CPLX1, XRCC5, PARG, PATL1, SLTM, NNT, PRKAA1, NCOR2, PALM, KAZN, MYO5A, DBNDD1, SOS1, BRD4, SLC1A5, NEFH, PHACTR1, TSC22D3, PAK2, SIPA1L1, TSPY3, HCN4, C9orf78, PCNP, SYT12, CASKIN1, SRRM1, H3-3A, PPP1R7, SYN1, IRF2BP2, CTIF, PPP6R3, GLRX3, HP1BP3, GIGYF2, FAT4, AAK1, PUM1, CBARP, CARMIL2, RABGEF1, INPP5F, HSP90AA1, EIF5B, EPRS1, SLC20A2, TMCC2, SLC9A1, BSN, ALYREF, MAP7D3, NHERF1, GJD2, SLC38A3, SYN3, DNM3, NHSL2, TBC1D2B, LPIN2, CLASP2, SMARCC1, ANKRD13A, BCL2, EPS15L1, SCAF8, PDHA1, SYNJ1, PRP4K, FAM171A2, PPP3CC, SERBP1, RASGRF1, LRCH1, EIF3G, ELAVL1, CYP20A1, GAPDHS, PSMD8, DOCK6, BRSK2, RALGPS2, PHRF1, CDKL5, ZNF462, DYNC1I2, RBM17, RPS27A, MAP2, ARHGAP1, SLC9A6, NDEL1, CDH6, DMXL2, KSR2, SBF1, TMCC1, RPLP1, PDE3A, UNC79, PRKCB, PELP1, MICAL3, KIAA1217, EPS8, CDK17, IQSEC1, CDC42BPA, KCTD16, NCBP1, KIF21B, NEFM, DNM1, GNB1, PPIG, CDC42EP4, SPTBN1, PPFIA1, CDK11A, ZNF512B, HBG1, IWS1, CDK14, DPYSL3, SLC8A1, PACSIN1, BCL9, GRIN2C, RBM39, EML2, FLOT2, LEO1, PIP5K1C, PRRC2C, C2CD5, GPRIN1, SRSF5, CACNG4, IL1RAPL1, EIF5, ATP2B4, ATP6V1F, ANKS1B

Column: media-3.xlsx-Ac_original-Human_homolog
Genes (839): EIF2B4, PRDX3, PGM1, PURA, FARP1, FABP2, VDAC1, H2AX, PRG4, ARF6, SDHB, CCDC136, KIF21B, CRAT, DPYSL2, TPT1, CA3, MAP4K4, TCP1, RPS9, TRIM3, ABAT, CNRIP1, SLC4A10, VTN, NCALD, BPGM, RPS11, SLC39A3, GDAP1, NDUFA10, PARK7, CRMP1, ALDH6A1, CA8, ITGB2, IDH1, ARPC4, CPLX3, SLMAP, EIF3I, VAPB, HSPA6, TTN, ROGDI, ETFB, PRKCD, EXOC3, ACP6, ASNS, AP3B2, PRDX1, GPX4, SEPTIN6, CACNB1, PSMC3, RPL22, ADD1, PC, UFC1, TUBA1C, SAR1B, SIPA1L1, GNAI1, PPP2R5D, RPS19, PACSIN1, PROZ, NAPB, MYO1D, DDX3X, CAND1, DYNC1LI1, PSMB1, HSPE1, RPL23A, PSMD14, KHDRBS1, VPS29, CTNNB1, ABHD11, TMEM35A, H1-1, AGL, YWHAG, COPS2, CASQ2, PIP5K1A, TPM1, DST, ACTR1B, SERPINB10, PIP4K2B, GLOD4, GPM6A, EIF3L, MYL12B, AK4, RBM14-RBM4, RYR2, EPDR1, GABRA1, SF3A1, L1CAM, CIRBP, MTCH2, CKAP5, SDHA, LETM1, IDH3B, NEGR1, MAP1A, RAB18, PRPF39, SHMT2, GOT1, GLIPR2, NAP1L1, GPD1, ATP6V0D1, SRSF5, STXBP6, PPP3R1, RAP1GDS1, ACAA2, GABRB2, RAN, MAG, ACSL3, MAPT, HNRNPA3, TBC1D22A, SLC17A8, PPP1R7, RPN2, PDIA3, STXBP3, MYO5A, ALDH3A2, PTEN, CYFIP2, MGLL, NNT, DBT, CADM4, HNRNPK, PGK2, DAB2IP, CKM, GDI1, EEF1G, NFS1, IDH2, NEFM, EFHD1, SLC44A2, RPS3A, COX5B, GOT2, KMT2C, APEH, ACTN1, CCT3, SPTBN1, KRT32, ALDH9A1, RPS2, GPI, SOD1, ALDH4A1, COX7A2, RSF1, ENO2, CNDP2, CACNB4, LASP1, FIS1, DMGDH, BAIAP3, MAPRE2, F2, CMAS, GNB5, OPA1, FABP7, MAP2K4, GPS1, GLUL, NCAM1, PHB2, SRSF4, SV2B, ATP5MG, NCBP1, CORO1C, PSMD3, DCUN1D2, PIP4K2A, HNRNPUL1, MYH10, AHSA1, GABRB3, PYGL, GNAO1, HUWE1, MSN, DDX39A, H1-0, SH3GL2, SCCPDH, MIF, ACSS2, ACO1, MPC1, EEF1D, ACADSB, LRPPRC, OGT, NMT2, CFL2, ACO2, UBA1, SLC17A6, AP2M1, NAA50, PSMC6, IQGAP1, PTBP2, COX4I1, RNLS, RPS3, FGF1, HNRNPA1, PSMA5, SLC6A11, LRPAP1, LDHA, P4HB, HBG1, EIF5, RALA, SGIP1, GSN, EEF1A2, CAPZB, CAMK2A, CELF2, ATP2B3, ACADVL, NAA30, SLC6A1, SEPTIN7, MYL6, OLA1, MB, TIPRL, NMNAT3, RPS23, CKB, RPL17, TXN, SYNJ1, GAS7, SFPQ, PIP4K2C, TGFBI, PPP2R5C, RPS16, RPL27A, SEPTIN12, ME3, TSN, PKM, FSCN1, HK1, CCT6A, RPL10A, MFN2, SUGP1, BCAN, AGPS, PPP3CC, RPL35A, EHD3, PRPS2, NECAB2, TPPP, ATP6V0C, LMNB1, UGP2, XPO5, SCRN2, TKTL1, RPL28, ADD2, RPL13A, QRICH1, GNAI2, NDUFB10, STK39, ATP1B4, LDHB, HSP90AA1, TOMM70, DOCK3, SNCB, HMGB2, BLVRB, MAP6, NRBP1, MARCKS, GYS2, NF1, CTBP1, NAP1L4, RPS14, KCTD12, NAMPT, SEC22B, ANP32E, HSPA5, SFXN1, MDH2, PRKAA1, COPE, FBLL1, PPP1CC, PDP1, BRSK2, RPL13, PSMD1, NCEH1, ECI1, PITPNA, PFKL, FABP3, ALAS2, PRKCB, SNAP91, AASS, RPL3, GLUD2, DARS2, DBNL, SLC1A2, PSMB2, PSMB3, NCAM2, DLD, PSMA2, ANK1, HDAC1, CCT8, DYNLL2, CLTC, CNTNAP1, PRPF8, KAT7, DPP10, ECHS1, RTN4, HSPA4, PPM1E, NPTN, HPX, EIF3A, S100A10, AP2S1, ATP2B4, HPCAL4, CA4, IDH3G, HNRNPH3, INA, SEPTIN8, BCKDK, RPL30, PLEC, EIF3E, AK1, SULT2A1, GANC, ILF3, ABCF3, HCN1, PSMA4, PDCD6IP, SND1, HCFC1, SLC3A2, PAM, CPT1A, ASS1, SUCLA2, TOMM34, FABP4, YWHAB, RPS7, EEF1A1, TSG101, CAMK1, LRRC15, ADRM1, CAMK2B, PLXNA3, ATP1B1, ZNF652, REEP5, AMPD2, PSMC4, PSMD11, NDUFV1, PFN2, MAPRE1, GYG1, SMC3, SERPINA12, SFN, WARS1, ATP1B3, FAM91A1, ARPC1A, COPB2, IMMT, HINT1, TARS1, YKT6, RPS8, ATP6V1C1, ACAT2, TKT, RAB10, RPS4Y2, LRP1, MEAK7, HSPA12A, PDXK, WDR11, RTN1, EXOC1, AP3D1, PPM1A, KRT76, RPS6KA1, KARS1, SCGN, SART3, ANK2, CCT2, DOCK7, VAMP1, RPSA, OGDH, HMGB1, LYPLA2, SMARCA4, RPL9, SETSIP, NDUFAB1, STX1B, HPCAL1, VDAC2, BRI3BP, NQO1, CYB5R1, BSN, CNTN1, PGAM2, RPL27, DNM1, MPC2, MYO6, DLAT, EPB41L3, LTA4H, RPL18A, SERPINA10, SV2A, PYGB, MAP4, HSP90B1, GNAZ, TRAPPC4, ARL6IP1, SCP2, SARS1, LMAN2L, NAPG, TNPO2, RPS13, DHTKD1, MAPK1, MRPL4, USP8, SNX6, ATAD3C, ATP2A3, AKAP8L, MRPS22, MCU, SV2C, RASAL1, GAPDHS, TMX3, DPYSL5, MEAF6, RPS10, IDE, ABI2, PDHB, GJA1, ALDH5A1, PTGR1, PREP, PPA1, EIF5A2, MYH13, ACAD9, PPP2R5E, H3-3A, NCKAP1, PGD, FNTA, NARS1, RPL6, CRIP2, PSMD7, NACA2, USP7, RPL15, COX6A1, GALE, GABARAP, PSMD13, WDR33, NT5DC3, RPL21, DGKK, TMOD2, APOA1, PRKCA, NDRG4, H2AZ1, PRKACG, PPFIA4, CP, SSRP1, TTC31, ACOX1, MBP, CPVL, TPI1, CYP19A1, NEFL, NUDT21, HSDL2, EPRS1, RPL11, ZZEF1, RPL32, GSTT2B, IPO5, KNG1, ATL1, NME2, MRPL24, RPL7A, INPP5A, DNAJC5, CLIC4, FERMT2, DARS1, PPID, CAMK2D, GARS1, SRSF1, RPL34, NT5C1B, CFD, NRXN1, OCM, TRAPPC10, S100B, TAF15, SHBG, EIF3H, HSP90AB1, UQCRFS1, DPYSL3, HP1BP3, ATP5PB, IVD, ARHGAP1, NPEPPS, CPLX1, HNRNPU, DCTN2, CASK, ACTR10, BROX, CAP1, CDK5, MAP2K1, PSAP, ATP6V1H, LACTB, CCT4, SYT2, ARPC5, DNM2, UBE2NL, ELMOD2, SNRPN, AP2A2, EIF4A2, PTGDS, UBE2D2, HNRNPM, WDR1, GAD1, GAD2, RPS27A, SLC12A5, ATP5F1B, DIRAS1, CBR3, NBEA, LTF, FETUB, LCP1, EPN1, PFDN5, GABARAPL2, HNRNPR, CCT5, LONP1, VAT1, PDHA1, CPT2, IPO7, HNRNPAB, ATP6V1E1, HSPA4L, FASTKD4, LGALSL, PSAT1, ACBD7, MDH1, ARID1A, AHSG, VPS35, ADK, RBMXL2, DYNC1H1, ENO1, CADPS, CREBBP, CALR3, CAT, NDUFB6, TRIO, NSF, UQCRC1, SPTAN1, CAMKV, GRB2, NDUFA6, CORO2B, PFKP, DMXL2, UQCRB, ATP5F1C, APEX1, ARPC2, SNRNP40, GDI2, PRKAG2, ATP5PF, ATP2B2, AFG3L2, CAPNS2, GMPR, COX5A, ME2, FTL, RPL35, PSMC5, NEFH, MRPL1, AMPH, STXBP1, PCMT1, NDUFB7, GET3, PLXNA1, HADHB, CALB2, RPL24, SMG1, HSPD1, YTHDF1, SF3B1, SUCLG1, RPS25, CNDP1, KIF5C, GSTA1, PPIB, TALDO1, RPS15A, CCT7, FASN, CAPZA2, GPR158, ANXA5, PPP2R1B, NDUFS1, HIBCH, HSPA9, EIF3M, SYT1, ABI1, SFXN3, VDAC3, CLGN, HARS2, MYO18A, PPFIA1, AP1B1, ACTR2, UQCRQ, ANKFY1, ATP5F1A, PRDX2, CKMT1B, RPLP0, AHCY, SEC23A, BCAS1, CS, NDUFS2, HOMER1, PPIF, RPL18, XPO1, RPL5, H2BC8, SLC25A12, MAPRE3, TMED10, CSNK1A1, SYN1, FOLH1, SRSF6, RACK1, PSMC2, GPM6B, SYP, ALDH7A1, MARCKSL1, FH, ATP5PD, RAB7A, COPA, ITPR1, ACLY, NDUFA5, GPHN, IARS2, YWHAE, STXBP5, DNM3, ETF1, RPL7, RPL19, PHB1, SYN2, PSMA3, ATP6V0A1, VSNL1, GSTP1, LGALS1, DDTL, ATP5IF1, VIM, CSTA, A2ML1, TMCC3, NLGN2, TOLLIP, MCCC1, MPZ, ABR, RAB11A, CALM1, KCTD4, AARS2, ACOT9, GNB1, TUBB2A, HADHA, HEPACAM, DLST, CYC1, IDH3A, VCP, FKBP1B, SEPHS2, UQCRC2, DBN1, GRIK2, CUL5, ATP1A1, MACROH2A2, MAP1B, SLC25A3, ETFDH, DLG1, XRN1, PPFIA2, ARHGDIA, FLOT2, GAPDH, SLC25A6, RPS17, PGLS, PITRM1, BCAP31, PDIA4, CLYBL, SLC4A4, RPL8, GFAP, ARPC3, TWF1, EWSR1, GLS, NDUFB5, SLC8A3

Column: media-3.xlsx-Ac_original-Human_Gene_sysmbol
Genes (838): SLMAP, COX5B, SEPTIN6, PPP2R5E, DYNLL2, PLXNA3, NDUFV1, PRPS2, SRSF1, ARF6, HSP90B1, NPTN, BSN, DNM1, RAP1GDS1, RPS6KA1, SCGN, RPS4Y2, SLC4A4, NQO1, DPYSL2, FIS1, KCTD12, ARID1A, CCT6A, RPS8, PPP2R1B, NDUFS1, MAPRE2, HBG1, KAT7, PYGL, PPIB, CCT5, YWHAB, MAPRE1, CPT2, CCT7, CYFIP2, AP3B2, COX4I1, GYG1, NCKAP1, TGFBI, GNAO1, ATP2A3, DDX39A, DAB2IP, ALDH5A1, GLS, ENO1, AARS2, SOD1, SNRNP40, PDHA1, GPM6A, TTC31, VDAC3, H3-3A, ETF1, AMPH, PIP4K2B, LETM1, CAPZB, HSPE1, SOD2, DGKK, F2, HINT1, SNX6, SERPINA12, IPO5, ITPR1, ASS1, CFD, UQCRB, CCT4, KNG1, EIF3A, VIM, RPL34, BPGM, SFPQ, FSCN1, MRPS22, SERPINB10, CYC1, ADD1, CACNB4, MYO6, RPS10, RPL3, NFS1, DOCK7, HARS2, TXN, NDRG4, HOMER1, IDH3B, HSPA5, HDAC1, PPFIA4, PLXNA1, GLOD4, RPL17, NBEA, AGPS, EXOC1, RPS15A, RPS3A, CNRIP1, CRMP1, SLC1A2, RPS14, VAPB, SFN, NDUFAB1, GOT1, NEFL, GMPR, SMG1, PSMB1, ATP6V0D1, RPS17, CLTC, SH3GL2, MCCC1, DYNC1H1, AFG3L2, PSMC6, IDE, RTN4, EFHD1, RPL6, NAMPT, GNAI2, EIF3H, APEH, PGM1, ITGB2, SF3A1, RPL35, COX5A, PFKP, RPN2, GDI1, SLC17A8, RPL21, DNM3, ADD2, AKAP8L, HSP90AA1, RPS16, ILF3, PRKCD, RPL35A, ATP5F1A, AGL, ARPC5, FABP4, MPC2, ACADVL, ATP5PF, MIF, CADPS, KIF21B, GABRB3, HSDL2, PHB1, S100A10, ATP6V1C1, TMED10, HSPA4, CAPNS2, HMGB2, PKM, VAT1, SRSF6, XPO1, LTF, TOLLIP, YWHAG, HNRNPM, EIF3I, LGALS1, UFC1, HPCAL1, ATP5F1C, PRG4, GAD1, CPLX3, LGALSL, SDHB, PPP3CC, EPRS1, TBC1D22A, MYH10, TOMM70, SYT2, LRP1, EIF5, PDCD6IP, TMEM35A, TRIM3, TUBA1C, H2AZ1, GPS1, CNTN1, DPP10, OCM, ATP1B1, LASP1, SEPHS2, STXBP1, RPS23, SF3B1, CORO1C, FAM91A1, PRKAA1, UBE2D2, ATP5F1B, CCT8, EIF3M, CCT2, NMNAT3, WDR11, WDR1, IARS2, A2ML1, TMCC3, GSN, MAG, DPYSL3, HNRNPU, NCAM1, MAPK1, CRAT, DMXL2, ABI2, COPE, FOLH1, MBP, RPS27A, PGK2, CLYBL, TARS1, CPT1A, NACA2, CP, DST, CADM4, IDH2, NRXN1, SCP2, AK1, HK1, VSNL1, EIF3L, LCP1, NAP1L1, CLGN, GPX4, NCEH1, RPL18A, COX7A2, COPB2, ECHS1, PDHB, SRSF4, KRT32, SEPTIN7, CAMK2A, ACBD7, CALB2, NRBP1, CALM1, RPL13A, ENO2, SLC12A5, TRAPPC4, LACTB, RPL23A, PIP4K2C, REEP5, MEAF6, TOMM34, BROX, PPID, ZZEF1, YWHAE, EXOC3, GDI2, MDH2, ATP6V1E1, ARPC1A, PGD, GLUL, RAB18, RPL15, SNAP91, ASNS, KARS1, GLUD2, MPC1, GPI, RBMXL2, RALA, KCTD4, NT5DC3, ATP1A1, ACOX1, MYH13, CAMK2D, CASQ2, FABP2, APOA1, NNT, TKTL1, ACP6, BRI3BP, HSPD1, ARPC4, NEFH, NDUFS2, CPLX1, PRKCB, RPL18, HNRNPR, STXBP3, SETSIP, AP2M1, MCU, CAMK2B, IVD, WARS1, DDX3X, MARCKS, CKB, FABP3, TIPRL, BLVRB, RAB10, PSAP, GNB5, HSPA12A, KMT2C, ACSS2, SHBG, ROGDI, SNRPN, GDAP1, CNDP2, PPA1, PPM1E, CCT3, GPD1, VPS29, CREBBP, RPL5, VCP, AK4, RPL19, UQCRQ, H2AX, CALR3, ATP6V0A1, COPA, RPL9, ATP6V1H, CAPZA2, NT5C1B, UQCRC1, SYNJ1, CAP1, NCAM2, TRIO, MSN, CKMT1B, BCKDK, NMT2, ABAT, ADK, MB, CDK5, VDAC1, PSAT1, HUWE1, SNCB, TMOD2, LYPLA2, YTHDF1, ZNF652, CRIP2, ATP1B4, CS, USP7, NDUFA10, PDIA3, GABARAP, DPYSL5, LMAN2L, SLC4A10, RTN1, SLC44A2, MAP1A, SLC25A3, TSG101, SPTBN1, SEC23A, SV2B, DOCK3, RPS2, GLIPR2, RPS19, INPP5A, SUGP1, ANP32E, DMGDH, NDUFA5, OGDH, COX6A1, MTCH2, GAPDHS, IDH1, GANC, MYO1D, NSF, MYL12B, ABCF3, SSRP1, SCCPDH, ALDH7A1, SART3, SLC39A3, FERMT2, HADHB, SULT2A1, HNRNPAB, ALDH6A1, KHDRBS1, ATP1B3, MAP2K1, PSMC4, RASAL1, RPL22, TAF15, PTEN, HNRNPUL1, ACO1, PGLS, ABR, UQCRFS1, RPS13, OGT, MRPL1, ACOT9, HP1BP3, COPS2, PRDX2, ANK2, HEPACAM, SEPTIN8, NAA30, NLGN2, LTA4H, RPL7A, ATP5PD, PCMT1, NDUFB7, SYT1, PSMB2, CUL5, AP1B1, ME2, HADHA, AMPD2, CFL2, PRKCA, MRPL4, NDUFB5, GFAP, ACTR10, PSMC2, ARPC2, PTGDS, SLC6A1, LDHB, RPL7, DLST, DDTL, RPS3, PDIA4, UQCRC2, MAPT, CTBP1, MPZ, SFXN1, EHD3, RPS11, RPLP0, SLC17A6, EEF1D, S100B, PTGR1, ATP5MG, CELF2, RPL24, PSMD11, PIP5K1A, PGAM2, GSTT2B, AHSA1, RPL27, IMMT, GABARAPL2, LRRC15, PRDX3, ACADSB, EIF4A2, SAR1B, DBT, RPL8, PSMD13, AP3D1, PYGB, GPHN, HNRNPA3, PAM, ALDH4A1, RNLS, PRKAG2, RPL32, ACTR1B, RACK1, ARPC3, WDR33, RPL13, ETFDH, SLC3A2, CYP19A1, SEPTIN12, CA8, CLIC4, FASTKD4, DCTN2, LDHA, ANXA5, HPCAL4, SUCLG1, PSMD7, PPP1CC, ME3, PFDN5, DARS1, CYB5R1, ATP6V0C, NCBP1, GPM6B, EPB41L3, FASN, CKAP5, GPR158, HSPA9, BCAN, ARHGAP1, UGP2, GRB2, MAP6, MARCKSL1, EWSR1, APEX1, SRSF5, DBNL, DHTKD1, KIF5C, RPS9, HIBCH, PRPF39, RPSA, EIF5A2, H1-0, DARS2, MEAK7, OPA1, PSMB3, ATAD3C, RPS25, CCDC136, CA3, SHMT2, GRIK2, BCAS1, PPP1R7, SUCLA2, MGLL, PLEC, SCRN2, EEF1G, HPX, MAPRE3, XPO5, GALE, GABRA1, CNDP1, DCUN1D2, SMC3, GAPDH, TSN, DLD, NAPB, SIPA1L1, PPP2R5C, TALDO1, ACLY, MAP4, TPM1, DNM2, ABI1, DLAT, CSTA, FKBP1B, IDH3G, CAMKV, VAMP1, ATP5PB, ATP2B4, ARL6IP1, DNAJC5, SV2C, NF1, PSMA4, ALDH9A1, FNTA, TTN, ALDH3A2, NUDT21, DIRAS1, ACTR2, ALAS2, TPI1, FTL, BAIAP3, SYN2, AHSG, GAS7, RPL10A, FBLL1, STX1B, GJA1, NDUFB10, ABHD11, SDHA, PSMA2, PRDX1, SLC25A6, QRICH1, HCFC1, NPEPPS, GAD2, ANKFY1, MYO18A, SV2A, RAB7A, NME2, TKT, SPTAN1, ATP2B2, GNAI1, RPS7, SLC8A3, MATR3, CTNNB1, INA, NDUFB6, ATL1, PTBP2, STXBP6, EIF3E, PSMD1, HSPA6, SERPINA10, PDXK, LRPAP1, ETFB, ELMOD2, PPP2R5D, TPPP, PFKL, CACNB1, IDH3A, BCAP31, GABRB2, NAPG, PSMD3, STXBP5, FABP7, NCALD, NAP1L4, FLOT2, MFN2, MAP4K4, MRPL24, CA4, NEGR1, P4HB, VPS35, NDUFA6, PSMA5, GET3, AP2A2, TUBB2A, PRPF8, PSMC3, ACAT2, SND1, YKT6, SMARCA4, PPIF, TPT1, HSP90AB1, L1CAM, NARS1, CMAS, LRPPRC, TCP1, ECI1, ARHGDIA, DBN1, ATP5IF1, XRN1, SLC6A11, PROZ, SEC22B, GSTP1, EEF1A1, RSF1, RPL11, CIRBP, TMX3, FETUB, TRAPPC10, RPL27A, RBM14-RBM4, EIF2B4, EPDR1, EPN1, PACSIN1, ANK1, USP8, STK39, CPVL, HNRNPK, CAMK1, PSMC5, ACAD9, UBE2NL, HSPA4L, CORO2B, HCN1, LONP1, IQGAP1, CAND1, GYS2, RPL30, HNRNPA1, HNRNPH3, TNPO2, CKM, ACAA2, PPM1A, FGF1, LMNB1, ATP2B3, DYNC1LI1, RAB11A, KRT76, SGIP1, PITRM1, NEFM, IPO7, PARK7, CAT, PFN2, SYP, MDH1, H1-1, PITPNA, MAP1B, PDP1, ADRM1, SYN1, PC, VDAC2, CASK, MAP2K4, FH, GSTA1, PSMD14, UBA1, GNB1, BRSK2, TWF1, ACO2, AASS, PPFIA1, PPFIA2, RPL28, PIP4K2A, OLA1, MYL6, PHB2, MACROH2A2, PSMA3, HMGB1, SLC25A12, ACTN1, PURA, MYO5A, ACSL3, PRKACG, GNAZ, CSNK1A1, NAA50, NECAB2, CBR3, SFXN3, RYR2, CNTNAP1, GOT2, EEF1A2, VTN, FARP1, PREP, PPP3R1, AHCY, RAN, DLG1, AP2S1

Column: media-3.xlsx-Ac_corrected-Human_homolog; media-3.xlsx-Ac_age_changes-Human_homolog
Genes (828): LMNB1, WDR33, MYO1D, CYC1, CALR3, STK39, SDHB, TOMM70, RAB11A, MYO6, CP, MSN, BCAP31, PSMC6, TWF1, EEF1A1, ALAS2, ATP1A1, MCCC1, ACAD9, RPL11, ATP2B4, HBG1, TOLLIP, FERMT2, IMMT, PHB2, PFKP, HK1, PACSIN1, EEF1D, PRKACG, ECI1, PPP2R1B, USP7, S100A10, LMAN2L, TKTL1, ME3, PFKL, FTL, PDCD6IP, HP1BP3, RBMXL2, PPM1E, GPHN, QRICH1, RPS8, CAMK2A, MPZ, FGF1, SUCLA2, MRPS22, RPL22, MAP2K4, PGLS, COX5B, LCP1, RPS19, CNTN1, GPI, TPPP, NF1, CBR3, PRKAA1, EIF3L, NDUFB7, VCP, RPL17, RPL9, CRIP2, RAB18, SMG1, YWHAG, KRT76, CKM, SLC12A5, GAS7, PDP1, UBE2D2, RPL28, PIP4K2C, HNRNPU, SYT1, FSCN1, H2AX, RPS10, CNTNAP1, PTEN, SNRNP40, CIRBP, VAPB, DYNLL2, PDHB, CYB5R1, VDAC1, GPM6A, SLC1A2, PLXNA3, NFS1, ATP5F1B, PRPF8, CUL5, CLYBL, NEFM, SF3A1, CCT3, COPA, RPL35A, ITGB2, PPP1CC, MEAK7, UBE2NL, ACO2, AGPS, GABARAPL2, CCT2, CCT6A, NBEA, AP3D1, ACADSB, ARPC5, GALE, RACK1, EIF3M, HPX, PITPNA, SGIP1, PLXNA1, AHSA1, MIF, DAB2IP, ACAT2, KARS1, PTGDS, PKM, NAPB, RPS3, MAP4, MBP, FASTKD4, MFN2, PGK2, HSPE1, PRKCD, BROX, TRAPPC4, TKT, INA, CS, EPRS1, GNAI2, GSTT2B, GNB5, PPM1A, SLC8A3, SEC22B, SUGP1, ATP5F1A, TMOD2, EIF5, DYNC1H1, PSMC5, PRPS2, NPEPPS, RALA, RPL34, RAP1GDS1, ATAD3C, CYP19A1, BCKDK, PSMD14, RPS2, ILF3, SV2B, ARHGDIA, MTCH2, UFC1, SH3GL2, NAA30, DDX39A, ACLY, TSN, ATP6V0C, OLA1, DLD, OGT, OGDH, CACNB1, RPS4Y2, ENO2, NNT, NEGR1, EFHD1, DHTKD1, XPO1, H3-3A, ZZEF1, SDHA, HSPA5, CA4, ATP2B2, DCTN2, ECHS1, ITPR1, VDAC3, TMCC3, AASS, PIP5K1A, EPB41L3, LYPLA2, CTNNB1, MPC1, NDUFA5, RPL18, PSMA2, ACTR1B, PRDX2, KHDRBS1, HPCAL4, SART3, CAMKV, PGAM2, ATP1B4, SFXN3, SLC4A4, SLC25A12, GNAZ, SSRP1, RPL6, MEAF6, IDH2, COX7A2, ADD1, NRBP1, HSPA12A, SEPHS2, OCM, HSP90AA1, ACSS2, CA3, VAMP1, TBC1D22A, CAND1, PSMD7, RPL19, EIF5A2, PPP2R5D, GJA1, GLIPR2, SYN2, NDUFB5, RPL27, LRP1, ARPC3, MYH13, SFN, TNPO2, CPLX1, ETFDH, LGALS1, MYL12B, RPL8, CADM4, GAD1, SV2A, CCT4, ASS1, REEP5, DLG1, RPL30, FETUB, YTHDF1, SRSF4, CAMK2D, ANP32E, PYGL, DLST, SND1, SFPQ, TRAPPC10, KMT2C, YWHAB, HNRNPM, CPT2, IARS2, NDRG4, DARS1, ROGDI, MGLL, SNCB, SYN1, HSPA6, FAM91A1, DPYSL3, RPS17, DOCK7, MAPRE3, AKAP8L, COPS2, NMT2, RTN1, PAM, FH, WARS1, AGL, TMEM35A, PGD, SMARCA4, IDE, GNAI1, PRDX3, NCBP1, UQCRFS1, CAMK1, MACROH2A2, GOT1, RPS25, UQCRC2, SUCLG1, ACAA2, HNRNPR, ABR, GAPDHS, SCGN, LONP1, BCAN, PSMD1, RPN2, RPL10A, CKAP5, GLOD4, KRT32, IPO7, UBA1, STXBP3, APOA1, PPIB, RPS7, RPL35, EEF1G, EXOC1, HCFC1, RPS15A, SLC17A8, RPSA, SEC23A, PSMB1, ATP5PF, GRIK2, SARS1, L1CAM, MAPK1, SHBG, RPS14, HARS2, SLC25A6, CDK5, AK1, H2BC8, GFAP, CAPNS2, PRKCB, HEPACAM, NPTN, PSAT1, CNRIP1, UQCRB, GNAO1, F2, PROZ, HDAC1, SEPTIN12, TGFBI, PSMD3, KCTD4, TOMM34, MAP6, ARID1A, ACTN1, CPLX3, SPTAN1, KAT7, ATP2A3, CMAS, NAMPT, CPT1A, RPL3, SEPTIN8, HSPA4L, DNM1, ATP1B3, RTN4, RPS13, IDH3B, MAPRE2, PIP4K2B, ARPC1A, PFDN5, TTN, NME2, ACBD7, RAB10, PTGR1, SNRPN, RPL15, IPO5, ALDH5A1, GSN, CAT, PSMD11, RPL32, CELF2, BAIAP3, GLS, RPS16, KIF5C, FOLH1, SERPINA10, CAPZB, CAPZA2, AMPH, PRKAG2, RPL5, SLC6A1, MYO5A, ATP5PB, GLUL, BSN, TMED10, PURA, RPL18A, NAA50, GPX4, PTBP2, SHMT2, VAT1, TXN, ACTR10, SF3B1, SYT2, VPS35, SLC3A2, RPL23A, SMC3, GABARAP, GDI2, SFXN1, ABCF3, TTC31, PDXK, AMPD2, RPS11, RPL21, NAP1L1, LASP1, PDHA1, PCMT1, RSF1, GPR158, CACNB4, LRPPRC, NDUFA10, PSMD13, ZNF652, PLEC, ATP1B1, PRKCA, HNRNPAB, AHSG, MYO18A, LRRC15, HSPD1, STXBP1, MRPL1, GAPDH, VDAC2, LTF, DNAJC5, NDUFV1, SEPTIN6, HNRNPK, PSMA3, UQCRQ, CKB, EIF3A, GYG1, DMGDH, ASNS, CFL2, FABP2, CLIC4, HSPA9, FBLL1, MCU, TSG101, GRB2, HADHA, HMGB2, BRI3BP, GSTP1, NDUFA6, CNDP2, MAP2K1, EPDR1, CCT7, MDH2, ATP5F1C, RAN, A2ML1, TPM1, NCAM1, XRN1, DBT, PPP3R1, CYFIP2, PGM1, BRSK2, DPP10, PSMB3, PRPF39, PITRM1, EIF4A2, CORO1C, ALDH9A1, FABP3, RNLS, GPM6B, ADRM1, ACADVL, KCTD12, ARPC2, NAPG, NCKAP1, NEFL, COPB2, SRSF1, HMGB1, HSP90B1, SLC25A3, DPYSL5, SLC17A6, CORO2B, NEFH, NLGN2, CKMT1B, NCALD, WDR11, SOD1, RPS9, SV2C, PPIF, MAG, COPE, CADPS, USP8, IQGAP1, AK4, EXOC3, COX4I1, NECAB2, UGP2, S100B, AP2A2, PSAP, ACTR2, PDIA4, GPS1, CREBBP, YKT6, P4HB, RPS23, IDH3G, CTBP1, NT5C1B, PRDX1, GNB1, PSMA5, FLOT2, ATP5PD, BCAS1, HNRNPH3, NSF, PSMC3, BLVRB, TIPRL, PPP3CC, LDHB, HNRNPUL1, ATP6V0A1, NRXN1, PDIA3, MRPL4, NAP1L4, HSPA4, ALDH7A1, NARS1, UQCRC1, OPA1, RPL7, HOMER1, SPTBN1, CRAT, FNTA, NCAM2, FASN, CCDC136, ENO1, PPP1R7, ATP6V1E1, MPC2, ANXA5, PARK7, CSNK1A1, RAB7A, SLC6A11, MARCKSL1, RPS27A, MAP4K4, GDAP1, MAP1A, ATP6V1H, CRMP1, MYH10, PFN2, GMPR, XPO5, SETSIP, SLC39A3, GABRA1, FKBP1B, GSTA1, RPS6KA1, SERPINB10, HUWE1, STX1B, HNRNPA1, MRPL24, EIF2B4, ACP6, PSMB2, ANK2, RPL13A, RYR2, PHB1, LDHA, AARS2, SLC4A10, RBM14-RBM4, AP2M1, DCUN1D2, RPL7A, LRPAP1, GPD1, DBNL, IDH3A, SRSF6, MAPT, EEF1A2, ALDH3A2, DOCK3, VPS29, WDR1, MAP1B, HSP90AB1, LTA4H, RASAL1, CAP1, NDUFB10, MYL6, ANK1, ATL1, ATP5IF1, STXBP6, GYS2, TRIO, HIBCH, CLGN, GOT2, ATP2B3, SULT2A1, AP1B1, IVD, SYNJ1, NDUFS1, CA8, HNRNPA3, PPP2R5C, NDUFS2, HPCAL1, SLC44A2, CCT8, LETM1, DDTL, HSDL2, RPLP0, ETF1, TUBB2A, SIPA1L1, DNM2, DDX3X, ETFB, GANC, DYNC1LI1, RPL13, EIF3E, GLUD2, FARP1, MAPRE1, ARF6, DLAT, ACO1, H1-0, PIP4K2A, DST, FABP4, ATP6V0D1, TARS1, CALB2, AP3B2, EHD3, CNDP1, ACSL3, ATP6V1C1, PPID, HCN1, PC, EIF3I, APEH, VIM, CSTA, EPN1, BPGM, SCRN2, COX6A1, PPP2R5E, CASK, AP2S1, NDUFB6, FABP7, SRSF5, DBN1, ACOT9, TCP1, LACTB, AFG3L2, RPL27A, H2AZ1, SYP, TRIM3, EIF3H, CLTC, DIRAS1, IDH1, TMX3, SERPINA12, PSMA4, SEPTIN7, ABHD11, GABRB2, SAR1B, APEX1, LGALSL, ADK, CALM1, DNM3, TALDO1, AHCY, STXBP5, ME2, PYGB, CASQ2, COX5A, ABAT, PSMC4, SNAP91, GABRB3, PREP, MB, HADHB, PPA1, DPYSL2, SLMAP, GET3, GDI1, MDH1, FIS1, TUBA1C, NMNAT3, ARPC4, DARS2, INPP5A, KIF21B, DGKK, NT5DC3, GARS1, ATP5MG, RPS3A, H1-1, CFD, ADD2, NUDT21, KNG1, SNX6, ALDH6A1, ARHGAP1, GAD2, PSMC2, MARCKS, YWHAE, TPT1, SCP2, DMXL2, RPL24, ACOX1, TPI1, ELMOD2, CPVL, ANKFY1, HINT1, NCEH1, NQO1, NDUFAB1, NACA2, ALDH4A1, CCT5, VSNL1, ARL6IP1
